Source: Rummagene, which extracts columns of genes from supplementary tables. Genes are given as human symbols even where the study used another organism, and not in the table's order.

Genes (35): ACTB ACTN2 ANKRD1 BNIP3 CAMK2D CAPN1 CRYAB CSRP3 FBXO32 FHL1 FHL2 FOXD3 FOXO3 GAPDH GJA1 KLF4 LIN28A MT-ND1 MT-ND2 MYH6 MYH7 MYOM2 MYOM3 MYPN NANOG NEBL NPPA NPPB NRAP OBSCN OBSL1 POU5F1 SOX2 TCAP TTN
Column: JCMM-25-1661-s009.docx-0-Gene
Caption: were performed using △△CT Method. Primer sequences used for qPCR were presented in Table **S2**  Table S2  Click here for additional data file

Paper: PMC7875908
